Paper: PMC11417042
Gene lists read by software from the paper's tables and supplementary files (Rummagene). Names were converted to human gene symbols, whatever the organism studied; row order is not kept.

Column: Table1.XLSX-STable3-Unnamed_1
Genes (18): AATF ABCA2 ABCC1 ABL1 AIFM1 AR ATG5 BAK1 BRMS1 CAMK2B CSNK2A1 ELANE GLUD1 IKBKB MYD88 NFE2L2 PGAM5 SLC7A11

Column: Table1.XLSX-STable3-Unnamed_2
Genes (19): ABCB9 ABL1 ABL2 ACACA AKT1 ATG5 BAX GLUD2 KEAP1 MIF MMP1 NFKB1 NLRP3 PRKACG PTK2 RAC1 SLC3A2 TLR2 TP53

Column: Table1.XLSX-STable3-Unnamed_3
Genes (19): ACAA2 ACER2 ACO1 ACP2 AIFM1 ALOX15 APAF1 ARF6 ATG7 ATP7B CA9 CALR CASP1 MARK4 MPO NTRK2 PADI4 ROCK1 RPN1

Column: Table1.XLSX-STable3-Unnamed_4
Genes (19): ACKR3 ACP5 ACSF2 ADRA1A ARHGDIB ATP7A BCL2L11 BECN1 CAMP CASP1 CASP3 CHUK FTH1 GIT1 HSPA1A NCKAP1 PCK2 PRKCA SSTR5

Column: Table1.XLSX-STable3-Unnamed_5
Genes (18): ACSL1 ACVR1 ADGRE2 ADRB2 AIRE ATM CASP4 CASP8 CDC42 GYS1 IKBKG MTOR PADI4 PRKCB SLC31A1 SRC TAAR5 TNFSF10

Column: Table1.XLSX-STable3-Unnamed_6
Genes (17): ACSL3 ACVR1B ADPRS AGA AKT1 BAD CAPN1 CASP5 CD4 CDH1 CEACAM6 FDX1 MET MTUS2 NDUFS1 PRKCZ USP10

Column: Table1.XLSX-STable3-Unnamed_7
Genes (19): ACSL4 ADORA1 AMBRA1 AP1B1 AURKA BAK1 CASP1 CASP6 CAV1 CD8A CTNNA1 LIAS NDUFA11 NOX3 PFKFB3 PRKAG3 RELA RNF146 SLC8A1

Column: Table1.XLSX-STable3-Unnamed_8
Genes (16): ACSL5 ADPRS AEN AKT1 AP1G1 ATF6 BAX CASP8 CD8B CYBB HACD2 KIF2C LIPT1 MIA NOX4 NUBPL

Column: Table1.XLSX-STable3-Unnamed_9
Genes (16): ACSL6 AGT AP1M1 ATG101 BAX BCL2 CASP9 CXCR3 ITGB1 LIPT2 LRPPRC MYH14 NOX1 NT5C OGG1 RHOA

Column: Table1.XLSX-STable3-Unnamed_10
Genes (14): AGTR2 AIFM2 AP1M2 ATG13 BCL2 BID CEACAM5 CHMP2A CTSG DLD EIF2AK3 INSRR MTOR OXSM

Column: Table1.XLSX-STable3-Unnamed_11
Genes (14): AIFM1 AKR1C1 AP1S1 ATG14 BIK CHMP2B DLAT EGFR ENTPD1 EZR FADD PRTN3 RHOA SSTR3

Column: Table1.XLSX-STable3-Unnamed_12
Genes (14): AKR1C2 AKT1 AP1S2 ATG2A BCL2 BIRC2 CHMP3 ELANE FOXP3 GZMB PDHA1 RIPK1 RNF146 TAAR9

Column: Table1.XLSX-STable3-Unnamed_13
Genes (13): AKR1C3 ANXA6 AP1S3 ATG2B BIRC3 CASP8 CHMP4A HMGB1 HSPB8 MPO MRTFA PDHB TNF

Column: Table1.XLSX-STable3-Unnamed_14
Genes (14): ALOX12 AP3B1 APAF1 ATG5 CASP1 CHMP4B GSDMD HSP90AA1 MTF1 PLPP2 PTK2 RUBCN SIK1 TNFRSF1A

Column: Table1.XLSX-STable3-Unnamed_15
Genes (13): ALOX15 AP3B2 APPL1 ATG7 CASP10 CHMP4C DIAPH1 G6PC2 GLS IFNA1 PTRH2 TRADD UVRAG

Column: Table1.XLSX-STable3-Unnamed_16
Genes (12): ALOX5 AP3D1 AR ATM CASP2 CDKN2A CHMP6 CXCL1 IFNB1 LPAR2 STAT3 TRAF2

Column: Table1.XLSX-STable3-Unnamed_17
Genes (13): AP3M1 ARHGEF2 ATG5 ATP13A2 CASP3 CDK4 CHMP7 DBT IFNG MAP1LC3A PLA2G7 PPIA TLE1

Column: Table1.XLSX-STable3-Unnamed_18
Genes (13): AP3M2 ARL6IP5 ATG7 ATP6V0A1 CAPN2 CASP4 CXCL8 CYCS DAPK2 GCSH IFNGR1 PIKFYVE RGR

Column: Table1.XLSX-STable3-Unnamed_19
Genes (13): ADGRG1 AP3S1 ARMC10 ATP5MC3 ATP6V0A2 CASP6 CDK6 CTNNB1 CTTN DLST ELANE HSP90AA1 IL10

Column: Table1.XLSX-STable3-Unnamed_20
Genes (12): AP3S2 ARRB2 ATP6V0B BACH1 CASP7 GPX4 HMGB1 IL17A IL1A MCOLN1 UQCRC1 ZNF304

Column: Table1.XLSX-STable3-Unnamed_21
Genes (12): AP4B1 ASAH2 ATP6V0C CARS1 CASP8 FASLG FOXO1 GSDMB IL17RA MAPK1 MMP9 TNK2

Column: Table1.XLSX-STable3-Unnamed_22
Genes (12): AGER AP4E1 ATF3 ATP6V0D1 BMF CASP9 CBS CTNNA1 FAS GSDMC IL1B RNF181

Column: Table1.XLSX-STable3-Unnamed_23
Genes (12): AP4M1 ATF4 ATP6V0D2 CASP8 CD44 CSF3 CXCL8 DFFA GSDMD IL1R1 ITGA5 MKNK2

Column: Table1.XLSX-STable3-Unnamed_24
Genes (11): AP4S1 ATM ATP6V0E1 CHAC1 DFFB GSDME IL6 MAPK8 TGFB1 TP53 UBE2U

Column: Table1.XLSX-STable3-Unnamed_25
Genes (10): ARF1 ATP2A1 ATP6V0E2 CISD1 DIABLO GZMB JAK2 LY96 MCL1 MYLK

Column: Table1.XLSX-STable3-Unnamed_26
Genes (10): ARL8B ATP2A3 ATP6V1A BCL2L1 CAMK2B CP CTDSP2 EIF2S1 HMGB1 MYD88

Column: Table1.XLSX-STable3-Unnamed_27
Genes (10): ARSA ATP5IF1 ATP6V1B1 CASP3 CRYAB ENDOG IL18 IL1B LCK NLRP3

Column: Table1.XLSX-STable3-Unnamed_28
Genes (10): ARSB ATP6V1B2 AVP CDH1 CS GPR15 GZMB IFNG IL1A NT5E

Column: Table1.XLSX-STable3-Unnamed_29
Genes (9): ARSG ATP23 ATP6V1C1 BAD CYBB IL1B LMNA P2RX7 STAT3

Column: Table1.XLSX-STable3-Unnamed_30
Genes (10): ASAH1 ATP6V1C2 BAG3 DPP4 IRF1 IRF9 LMNB1 LPAR1 PDIA3 PIK3CA

Column: Table1.XLSX-STable3-Unnamed_31
Genes (10): ATP10B ATP6V1D BAG5 EMC2 IRF2 LMNB2 PAK1 PI4KB PIK3CA TNFSF10

Column: Table1.XLSX-STable3-Unnamed_32
Genes (10): ATP13A2 ATP6V1E1 BAG6 DSTYK FADS2 ITGAV NLRC4 PARP1 PRF1 TNFRSF10A

Column: Table1.XLSX-STable3-Unnamed_33
Genes (10): ATP6AP1 ATP6V1E2 BAK1 CFD FANCD2 FN1 NLRP1 PRF1 TLR4 TNFRSF10B

Column: Table1.XLSX-STable3-Unnamed_34
Genes (10): ATP6V0A1 ATP6V1G1 BAX CFLAR FDFT1 MAPK3 NLRP2 PPP3CA PRKCA TNF

Column: Table1.XLSX-STable3-Unnamed_35
Genes (9): ATP6V0A2 ATP6V1G2 BBC3 CCR4 FTH1 NLRP3 PRKCB PTGS2 XIAP

Column: Table1.XLSX-STable3-Unnamed_36
Genes (9): ATP6V0A4 ATP6V1H BAX BCAP31 BID FTL NLRP6 PRAG1 STAT1

Column: Table1.XLSX-STable3-Unnamed_37
Genes (9): AIFM1 ATP6V0B AUP1 BCAR1 BCL10 CDKN3 FTMT NLRP7 TLN1

Column: Table1.XLSX-STable3-Unnamed_38
Genes (9): ATP6V0C BAD BCL2 G6PD GPR153 NOD1 PTEN TP53 TRPM7

Column: Table1.XLSX-STable3-Unnamed_39
Genes (9): ATP6V0D1 BAG3 BCL2A1 DDIT3 ERBB2 GCLC IFNAR1 PLCG1 XIAP

Column: Table1.XLSX-STable3-Unnamed_40
Genes (8): ANGPTL4 ATP6V0D2 BCL2 BCL2L1 GCLM IFNAR2 MAPK8 PJVK

Column: Table1.XLSX-STable3-Unnamed_41
Genes (8): ATP6V1H BCL2L10 BCL2L11 GLS2 IFNGR1 MAP2K2 PDK4 PRKACA

Column: Table1.XLSX-STable3-Unnamed_42
Genes (8): BCL2L11 BECN1 BLK CYCS GOT1 IFNGR2 MAPK1 PYCARD

Column: Table1.XLSX-STable3-Unnamed_43
Genes (8): BCL2L12 BLOC1S1 BMF BRAF GPX4 MAPK14 SCAF11 TLR3

Column: Table1.XLSX-STable3-Unnamed_44
Genes (6): BCL2L14 BLOC1S2 BNIP3 GSS IGF1R YAP1

Column: Table1.XLSX-STable3-Unnamed_45
Genes (7): ANKRD13C BCL2L2 BNIP3L BORCS5 HMGCR PDCD6IP TNF

Column: Table1.XLSX-STable3-Unnamed_46
Genes (8): BCL3 BOK BORCS6 CASP9 HMOX1 IFNB1 ITGA2 TP53

Column: Table1.XLSX-STable3-Unnamed_47
Genes (8): ANXA5 BCLAF1 BTK C9orf72 ERN1 HSBP1 TICAM1 TP63

Column: Table1.XLSX-STable3-Unnamed_48
Genes (8): AIM2 ATF6 BDKRB2 BIRC5 CALCOCO2 FERRY3 HSPB1 VDAC1

Column: Table1.XLSX-STable3-Unnamed_49
Genes (7): BDNF CAMKK2 CBL GSDMA IREB2 MTOR XBP1

Column: Table1.XLSX-STable3-Unnamed_50
Genes (8): AKT1 BECN1 CAPN1 CD164 IL6 KEAP1 PPID TIMP1

Column: Table1.XLSX-STable3-Unnamed_51
Genes (8): BDNF BID CAPNS1 CD300A CYLD EIF2S1 LPCAT3 NOD2

Column: Table1.XLSX-STable3-Unnamed_52
Genes (8): BIK CASP1 CD63 CSPG4 HSPA5 MAP1LC3A RIPK3 TIRAP

Column: Table1.XLSX-STable3-Unnamed_53
Genes (7): BIRC6 BSG CASP3 CASP4 CD68 MAP1LC3B MLKL

Column: Table1.XLSX-STable3-Unnamed_54
Genes (7): AKT2 BLOC1S2 CASP3 CD84 CDC37 MAP1LC3C TRAF5

Column: Table1.XLSX-STable3-Unnamed_55
Genes (7): BMF CASP7 CDK5 CHGA MT1G STK11 TLR4

Column: Table1.XLSX-STable3-Unnamed_56
Genes (7): BMP4 CDK5R1 CLN3 IGF1 ITPR3 NCOA4 RBCK1

Column: Table1.XLSX-STable3-Unnamed_57
Genes (7): BMP5 CHMP4A CLN5 HMGB1 IGF1R NFE2L2 RYR1

Column: Table1.XLSX-STable3-Unnamed_58
Genes (7): BMPR1B CHMP4B CLNK ITGA6 JAK1 NFS1 RYR2

Column: Table1.XLSX-STable3-Unnamed_59
Genes (7): BNIP3 CISD2 CLTA ILK JAK3 MCU NOX1

Column: Table1.XLSX-STable3-Unnamed_60
Genes (7): BNIP3L CFLAR CLEC16A CLTB NQO1 TNFRSF19 TYK2

Column: Table1.XLSX-STable3-Unnamed_61
Genes (6): BOK CLN3 CLTC PDCD5 RHOA STAT1

Column: Table1.XLSX-STable3-Unnamed_62
Genes (7): BRCA1 CLTCL1 CLU CSF1 HIF1A OTUB1 STAT2

Column: Table1.XLSX-STable3-Unnamed_63
Genes (7): BRCA2 CLU CPTP DAP3 PCBP1 STAT4 TP53

Column: Table1.XLSX-STable3-Unnamed_64
Genes (7): BRSK2 CPLX2 CSNK2A2 MYBBP1A NFKB1 PCBP2 STAT5A

Column: Table1.XLSX-STable3-Unnamed_65
Genes (6): BTK CTNS CTSA PEBP1 STAT5B TLE5

Column: Table1.XLSX-STable3-Unnamed_66
Genes (7): CAAP1 CTSA CTTN ITGA3 PGD PHB1 STAT6

Column: Table1.XLSX-STable3-Unnamed_67
Genes (5): CASP1 CTSB DAP PHKG2 PTK2B

Column: Table1.XLSX-STable3-Unnamed_68
Genes (6): CASP10 CCND1 CTSC DAPK1 PRNP TNFAIP3

Column: Table1.XLSX-STable3-Unnamed_69
Genes (6): CASP12 CTSD CTTN DAPK2 PROM2 RNF31

Column: Table1.XLSX-STable3-Unnamed_70
Genes (6): CALR CASP2 CHMP2A CTSE DAPK3 PTGS2

Column: Table1.XLSX-STable3-Unnamed_71
Genes (6): ATF4 CASP3 CHMP2B CTSF DAPL1 RPL8

Column: Table1.XLSX-STable3-Unnamed_72
Genes (5): CASP4 CDCP1 CTSG DCN SAT1

Column: Table1.XLSX-STable3-Unnamed_73
Genes (6): CASP5 CHMP4A CTSH DDIT3 PLAUR SAT2

Column: Table1.XLSX-STable3-Unnamed_74
Genes (6): CASP8 CHMP4B CTSK DDRGK1 SKP2 SLC11A2

Column: Table1.XLSX-STable3-Unnamed_75
Genes (6): CASP8AP2 CHEK2 CHMP6 CTSL DEPDC5 SLC1A5

Column: Table1.XLSX-STable3-Unnamed_76
Genes (6): CASP9 CTSO DEPP1 HGF SLC39A14 VPS4A

Column: Table1.XLSX-STable3-Unnamed_77
Genes (6): CAV1 CHMP1A CTSS DHRSX E2F1 SLC39A8

Column: Table1.XLSX-STable3-Unnamed_78
Genes (6): CCAR2 CHMP5 CTSV DNM1L EGF SLC3A2

Column: Table1.XLSX-STable3-Unnamed_79
Genes (6): CCK CTSW DRAM1 PIK3CG SLC40A1 SMPD1

Column: Table1.XLSX-STable3-Unnamed_80
Genes (6): CD14 CTSZ DRAM2 ITGB4 PYCARD SLC7A11

Column: Table1.XLSX-STable3-Unnamed_81
Genes (6): CD24 DAPK1 DEF8 EEF1A1 NLRP3 SQLE

Column: Table1.XLSX-STable3-Unnamed_82
Genes (6): CD27 DNASE2 EEF1A2 MAPK8 STEAP3 ZBP1

Column: Table1.XLSX-STable3-Unnamed_83
Genes (6): CD28 DNASE2B EIF2AK4 IL33 PIK3R1 TF

Column: Table1.XLSX-STable3-Unnamed_84
Genes (6): CD38 EIF4G1 ENTPD4 FTL PIK3R3 TFRC

Column: Table1.XLSX-STable3-Unnamed_85
Genes (6): CD3E EIF4G2 MAP2K1 SQSTM1 TP53 TSLIG3A

Column: Table1.XLSX-STable3-Unnamed_86
Genes (5): CD44 CXCL12 ELAPOR1 FER VDAC2

Column: Table1.XLSX-STable3-Unnamed_87
Genes (5): CD5 EP300 FES LGALS3 VDAC3

Column: Table1.XLSX-STable3-Unnamed_88
Genes (5): CD70 CHMP7 EPM2A FGR ZEB1

Column: Table1.XLSX-STable3-Unnamed_89
Genes (5): BAK1 CD74 ERCC4 FLCN PGAM5

Column: Table1.XLSX-STable3-Unnamed_90
Genes (5): ABHD4 BIRC2 CDIP1 ERN1 FOXF1

Column: Table1.XLSX-STable3-Unnamed_91
Genes (5): BIRC3 CD44 CDKN1A EXOC1 FTH1

Column: Table1.XLSX-STable3-Unnamed_92
Genes (5): CDKN2D EIF2AK2 EXOC4 FTL ITGA4

Column: Table1.XLSX-STable3-Unnamed_93
Genes (5): CEBPB EXOC7 FADD FUCA1 PLA2G4A

Column: Table1.XLSX-STable3-Unnamed_94
Genes (5): CFLAR DNM1L EXOC8 GAA PHLDA2

Column: Table1.XLSX-STable3-Unnamed_95
Genes (5): CHAC1 FBXL2 GAB2 SPATA2 TGFB1

Column: Table1.XLSX-STable3-Unnamed_96
Genes (5): CHCHD10 FAF1 FBXO7 GALC HMCN1

Column: Table1.XLSX-STable3-Unnamed_97
Genes (5): CHEK2 FBXW7 GALNS MMP2 SHARPIN

Column: Table1.XLSX-STable3-Unnamed_98
Genes (5): CEBPB CIB1 CYBB FEZ1 GATA2

Column: Table1.XLSX-STable3-Unnamed_99
Genes (5): CEMIP CIDEB FEZ2 GBA1 USP21

Column: Table1.XLSX-STable3-Unnamed_100
Genes (5): CDKN3 CLU FLCN GCC2 PARP1

Column: Table1.XLSX-STable3-Unnamed_101
Genes (5): CBL CHMP4C COA8 FOXK1 GGA1

Column: Table1.XLSX-STable5-Supplementary_Table_5_Information_about_IHC_of_RCDI_genes_in_the_HPA_database
Genes (15): AP1G1 APAF1 BRCA2 CD38 ELL3 GLS2 HSPB1 HTR2B LAMC2 NOTCH3 PDK4 PLAT PTPN22 TICAM1 TUBB3
